Gene lists read by software from the paper's tables and supplementary files (Rummagene). Names were converted to human gene symbols, whatever the organism studied; row order is not kept.

Genes (13): ZEB1 TGFB1 TWIST1 CTNNB1 ZEB2 SNAI2 TWIST2 CDH1 GSK3B LLGL2 SNAI1 CDH2 NFKB1
Column: 10549_2019_Article_5466.nxml--Gene_names
Caption: KANK1 mRNA overexpression was associated with higher expression of CDH1 (METABRIC: p = 0.0**2**)  Correlation of KANK1 mRNA expression with mRNA expression of EMT-related genesCorrelation valueCDH1CDH2TGFB1TWIST2TWIST1ZEB2ZEB1SLUGSNAILNFKB1LLGL2GSK3BCRUMBSCTNNB1

Paper: PMC6987050
